Paper: PMC7615962
Source: Rummagene, which extracts columns of genes from supplementary tables. Genes are given as human symbols even where the study used another organism, and not in the table's order.

Column: EMS194103-supplement-Supplementary_Materials.pdf-0-CYP1B1
Genes (6): TRIM44, FOXE3, ITPR1, RARB, MAB21L1, FBLN1

Column: EMS194103-supplement-Supplementary_Materials.pdf-8-Gene
Genes (8): H3C4, AHCYL2, ZBTB11, CRYBG2, NYNRIN, PRDM5, PAX6, ZNF74
